Paper: PMC9325714
Gene lists read by software from the paper's tables and supplementary files (Rummagene). Names were converted to human gene symbols, whatever the organism studied; row order is not kept.

Column: 41392_2022_1044_MOESM3_ESM.xlsx-cor_6_iPSC-CM-A-DEG-Unnamed_0
Caption: hiPSC-CMs were associated with cardiac function and cardiac development, respectively (Fig. 7h and Data **S2**)  Dataset 2
Genes (131): ACTG1 ADAR AKAP9 ALDOA ATF3 ATP5IF1 ATP5MJ B2M BCAP31 BST2 CALR CANX CCNL1 CD63 CEBPD CLK1 COL1A1 COL3A1 COX6A2 CRYAA DDIT3 DDX60 DDX60L DHCR24 DTX3L DUSP6 EIF2AK2 EIF4EBP1 EIF5 EPSTI1 FBXO32 FITM1 FOS FOSB FTL GSTP1 H1-0 H3-3B H4C3 HAND2 HERC6 HERPUD1 HLA-A HLA-B HLA-E HSP90B1 HSPA5 HSPB1 HSPB7 ID2 IFI16 IFI27 IFI35 IFI44 IFI6 IFIH1 IFIT1 IFIT2 IFIT3 IFIT5 IFITM1 IFITM2 IFITM3 IGFBP5 ISG15 JUN KRT18 KRT8 LAP3 LDB3 LGALS3BP LMOD2 MANF MDK MT1X MX1 MYBPC3 MYH6 MYH7 MYL2 MYLK3 MYOCD NDUFB1 NFXL1 NPPA NR4A3 NUCB2 NUPR1 OAS1 OAS2 OAZ1 PARP14 PARP9 PDIA3 PDIA4 PDIA6 PLEKHA4 PLSCR1 PNPT1 PSMB8 PSMB9 PSME1 PSME2 RABAC1 RBM25 RBM39 RIGI RSRC2 S100A11 SAMHD1 SCD SDF2L1 SEL1L SHISA5 SLFN5 SLIRP SON SP100 SRSF7 SSR4 STAT1 THBS1 TMED9 TMEM147 TRIM25 TXNIP UBE2L6 VAMP5 WSB1 YBX1 ZC3HAV1

Column: 41392_2022_1044_MOESM3_ESM.xlsx-cor_6_iPSC-CM-P-DEG-Unnamed_0
Caption: hiPSC-CMs were associated with cardiac function and cardiac development, respectively (Fig. 7h and Data **S2**)  Dataset 2
Genes (47): ACYP1 ADAMTS1 ATF3 CCNL1 CD24 CENPF CLU COL3A1 CSRP2 FITM1 G0S2 GNS GTF3A H4C3 HACD1 HERPUD1 HMGB2 HSPA5 ID1 ID2 ID3 IGFBP5 JUN MT1X MTCH1 MYH6 MYL2 MYL3 MYOCD MYOZ2 NPPB NUSAP1 PEG10 PRSS35 PTTG1 RAMP1 RUNX1T1 S100A4 SAT1 SDF2L1 SH3KBP1 SLC30A1 TMSB4X TOP2A TXNIP XIRP1 ZNF106

Column: 41392_2022_1044_MOESM3_ESM.xlsx-cor_6_PCM-A-DEG-Unnamed_0
Caption: hiPSC-CMs were associated with cardiac function and cardiac development, respectively (Fig. 7h and Data **S2**)  Dataset 2
Genes (252): AARS1 AATF ABCF1 ACBD3 ACIN1 ACSL1 AK2 AKAP13 ANKRD11 ANXA5 ARF4 ARFGAP3 ARID5B ARL1 ARPC3 ARRDC4 ASAH1 ATF6 ATG3 ATP5F1E ATP5IF1 ATP5MC2 ATP5ME ATP5MG BLZF1 CALU CANX CAV1 CAV2 CCDC47 CCL2 CD36 CDK2AP2 CFLAR CIAO2B CMC2 COPB1 COPB2 COPZ1 COX6A2 COX7A1 COX7B COX7C COXFA4 CREB3 CRIP2 CSRP3 CTSD DCAF13 DDIT3 DDX1 DDX18 DERL2 DHX29 DKK3 DNAJB9 DNAJC10 DNAJC2 DNAJC3 DRG1 DYNC1LI2 EBNA1BP2 EDF1 EEF1B2 EIF1B EIF2S1 EIF2S2 EIF4EBP1 EPRS1 ERLEC1 ETS2 FABP3 FAM241A FHL1 FITM1 FKBP2 FNIP2 FTH1 GADD45B GFPT1 GNL2 GNL3 GOLGA2 GOLGA4 GOLGA5 GOLGB1 GOLIM4 GOLT1B GOSR1 GOSR2 GTF2F1 HADHA HDLBP HERPUD1 HES1 HMGN3 HNRNPDL HSP90B1 HSPA13 HSPA1A HSPA5 HSPA9 HSPB3 HYOU1 IARS1 IK ILF2 IMP4 IVNS1ABP KDELR2 KLF10 KLHL31 KPNB1 LARS1 LGALS1 LMAN2 LRMDA MANF MCFD2 MED8 MLEC MORF4L2 MPHOSPH10 MYBPHL MYL7 MYOZ2 NAA38 NAMPT NAP1L4 NARS1 NDUFB1 NDUFB2 NDUFB7 NDUFC1 NEBL NEXN NOL7 NOP16 NOP58 NPPA NR4A3 NRBF2 NSRP1 NUCB2 NUPR1 OSTC PAM PDIA3 PDK4 PDXDC1 PGM3 PJA2 PKIG PLIN2 PNPLA8 POLE3 POLR2B PPID PRPF6 PSMA5 PSMC4 PSMD14 PSMD4 PSMD8 PTRH2 RAB18 RAB1A RAB5A RABAC1 RARS1 RNF181 RNF19A RNMT RRBP1 RTF1 SCAMP3 SDAD1 SDF2L1 SEC11C SEC13 SEC22B SEC23IP SEC31A SEC61B SEC61G SEC63 SEL1L SELENOK SELENOS SELENOW SEPHS2 SERP1 SF3B5 SIKE1 SLC25A4 SLC38A1 SLC3A2 SLN SMPX SNW1 SOD2 SOX4 SPCS2 SPCS3 SPTY2D1 SRA1 SRP54 SRPRA SRPRB SRRM1 SRSF3 SSR2 SSR3 SSR4 SUCO SUPT6H SURF6 TAF13 TAX1BP1 TDP2 TENM2 THRAP3 TMBIM6 TMED9 TMEM167A TMEM208 TMF1 TNFAIP3 TNNI3 TNNT2 TOMM7 TPM1 TRA2B TRAM1 TRMT6 TTC3 TUT7 TXNIP UBC UQCRB USO1 WARS1 XBP1 XIRP1 XIRP2 YARS1 YIF1A YME1L1 ZBTB10 ZNF331 ZNRD2 ZRANB2

Column: 41392_2022_1044_MOESM3_ESM.xlsx-cor_6_PCM-P-DEG-p_val
Caption: hiPSC-CMs were associated with cardiac function and cardiac development, respectively (Fig. 7h and Data **S2**)  Dataset 2
Genes (6): CCL2 GADD45B HMOX1 IFITM2 PDK4 PLIN2

Column: 41392_2022_1044_MOESM4_ESM.xlsx-iACM-p_val; 41392_2022_1044_MOESM4_ESM.xlsx-iACM-Unnamed_7
Caption: relatively stronger enrichment in cardiac development-related terms (Fig. 7j, k, left, DMSO and Data **S3,**)  Dataset 3
Genes (215): ABCB7 ACOT11 ADAM23 ADAR AIMP1 ALDOA ALG5 ANP32B ANTXR2 APCDD1 ATP11A ATP1B2 ATP5F1E ATP5IF1 ATP5MC1 ATP5MG B2M BMP5 BNIP2 BST2 BTBD7 CALM1 CALR CAST CCN2 CD109 CEBPD CEP290 CFAP68 CHD1 CHMP4B CIAO1 CNIH1 COX7B CREM CSRP3 CYB5R1 DDX60 DDX60L DHCR24 DHRS3 DTX3L DUSP14 ECH1 EGR3 EIF2AK2 ENO1 EPSTI1 EWSR1 F11R FAM204A FAT1 FCF1 FOS FOSB FTL GADD45B GJC1 GSTP1 H1-0 H3-3B H4C3 HAUS1 HDHD3 HECTD4 HERC6 HES1 HIPK3 HIVEP1 HLA-E HMBOX1 HSP90B1 HSPA5 HSPB7 ICA1 ID1 IER5 IFI27 IFI35 IFI44 IFI6 IFIH1 IFIT1 IFIT2 IFIT3 IFIT5 IFITM1 IFITM2 IFITM3 IMMT ISG15 ITPKB JAG1 KCTD10 KCTD12 KIDINS220 KRT18 KRT8 LAP3 LAPTM4A LDLR LGALS3BP LMAN2 LMOD2 LRRC39 MAP1LC3B MDK MED13 MGST2 MLH1 MLLT11 MOB4 MRPL20 MRPL42 MRPL58 MRPS23 MT1G MTPN MX1 MYH7 N4BP2L2 NDUFAF4 NDUFB1 NDUFS8 NEBL NHSL3 NOP10 NPC2 NR4A3 NUCB2 NUPR1 OAS1 OAS2 OAS3 OAZ1 PARP14 PARP9 PDIA3 PDIA4 PDIA6 PDLIM2 PEG10 PFDN2 PKIA PLEKHA4 PLK2 PLSCR1 PNPT1 POLR2J PPP1R1A PPP2R5C PPT1 PSMB8 PSMB9 PSME2 PTDSS2 PTGFRN PTPRS PXMP4 RAB10 RAB7A RABAC1 RBM24 RBM26 RBMS2 RBMS3 RBX1 REEP2 RFC1 RIGI RNF168 RP9 RPL13 RPS27L RPS4Y1 SAT1 SCUBE3 SERINC3 SERPING1 SERPINI1 SETD7 SLFN5 SMARCC2 SMIM15 SMS SP100 SPOCK1 ST6GAL1 STAT1 STX7 SUOX SYNPO TFG TFRC THBS1 TIPARP TMEM214 TMEM59 TMSB10 TOP1 TRDN TRIM25 TRIM69 TTN UBE2L6 UNC5B UQCC6 UQCR10 UQCRB VAMP5 VCAN XRCC6 YAF2 ZNF692 ZNF83

Column: 41392_2022_1044_MOESM4_ESM.xlsx-iVCM-p_val; 41392_2022_1044_MOESM4_ESM.xlsx-iVCM-Unnamed_7
Caption: relatively stronger enrichment in cardiac development-related terms (Fig. 7j, k, left, DMSO and Data **S3,**)  Dataset 3
Genes (277): ACTG1 AGTRAP AK2 ALDOA ALPK3 ANAPC16 ANXA5 AP2S1 APLP2 APOA2 ARF4 ARL16 ARPC2 ATP5F1E ATP5IF1 ATP5ME ATP5MK ATP5PD ATP5PF ATP5PO ATP6V0B AURKAIP1 B2M BCL11A BLVRB BNIP3 BRI3 BST2 BTAF1 BTG2 C8orf33 CALM1 CALR CANX CAPNS1 CAPZA2 CCDC167 CCSER2 CDK2AP2 CGGBP1 CHORDC1 CISD1 CLK1 CLPP CNIH4 COMMD2 COMMD9 COPS3 COPS6 COPS9 COX14 COX6C COX7B COX7C COXFA4 CPNE3 CREB3 CRIP2 CSRP2 CWC27 CYSTM1 DBI DDX49 DDX60 DERL2 DESI2 DGUOK DHDDS DMXL2 DNAJC3 DNPH1 DSTN DTX3L DVL3 DYNLT1 ECH1 EGR1 EGR3 EIF1 EIF2AK2 EIF4EBP1 EMC9 ENO3 EPC1 EPSTI1 ETS2 EXOSC8 FABP3 FDFT1 FKBP3 FLNC FOS FOSB FTH1 FTL FUNDC2 G0S2 GATAD1 GCFC2 GFUS GLO1 GOLGA8B GSTM3 GSTP1 GTF3A GUK1 H3-3B HACD1 HADHA HMGN2 HSBP1 HSP90B1 HSPA5 HSPB1 HSPE1 HYOU1 ID2 IFI27 IFI6 IFIH1 IFIT1 IFIT3 IFIT5 IFITM1 IFITM2 IFITM3 IFT25 IGFBP3 IGFBP5 ISG15 ITPRID2 JUN KLF6 KMT2A KRT18 LAGE3 LAMB2 LAP3 LBH LGALS3BP LMAN2 LMOD1 LSM10 LYRM1 MANF MDK MEA1 MKKS MLF2 MRPL33 MRPS18B MRPS34 MT1X MT2A MTIF3 MTLN MX1 MYL3 MYL7 MYL9 MYOZ2 NDUFA12 NDUFB1 NDUFB10 NDUFB3 NDUFB4 NDUFB7 NDUFS4 NDUFS6 NFU1 NOP10 NUCB2 NUPR1 OAZ1 OSTC OTUD1 PACRG PARP14 PARP9 PCGF5 PDE6B PDIA3 PDIA4 PDIA6 PEG10 PFDN4 PFN1 PHTF2 PLK2 PLSCR1 PNPT1 POLR2I PPP1CB PRDX5 PRKAR1A PRSS35 PSENEN PSMB6 PSMB8 PSME1 PSME2 R3HCC1 RABAC1 RABIF RASAL2 RAVER2 RBM20 RBM24 RBSN RBX1 REEP5 RHEB RIGI RNF181 RPL10 RPL18A RPL22L1 RPL26L1 RPL27 RPL3 RPL35A RPS23 RPS3 S100A11 SAT1 SCAMP3 SDF2L1 SELENOM SH3BGR SH3GL3 SH3KBP1 SHISA5 SLFN5 SLIRP SLX1B SMIM26 SNRPG SNX3 SPTY2D1 SRP9 SRSF4 SSB SSR4 STAT1 SYNE1 SYNGR2 TBCA TDG TMED2 TMEM11 TMEM205 TMEM219 TP53BP2 TPI1 TRAPPC6A TRDN TRIM13 TRIM33 TSPAN2 TTN TXNL4A UBB UBC UBE2I UBE2L3 UBE2L6 UBL5 UQCRC1 UQCRH WSB1 XPO1 YAP1 YWHAE ZNF106 ZNF292 ZNRD2 ZRANB2

Column: 41392_2022_1044_MOESM4_ESM.xlsx-hPCM-p_val; 41392_2022_1044_MOESM4_ESM.xlsx-hPCM-Unnamed_7
Caption: relatively stronger enrichment in cardiac development-related terms (Fig. 7j, k, left, DMSO and Data **S3,**)  Dataset 3
Genes (229): AARS1 ABCF1 ACTN2 AKIRIN1 ANXA5 APPBP2 ARF4 ARID4B ARRDC4 ASAH1 ASH1L ATF3 ATRX BDP1 BMS1 BRD4 CALU CANX CAV1 CC2D2A CCL2 CDC42BPA CDH2 CDK2AP2 CHTOP CIAO2B CKM CLGN CMYA5 COPB2 COX6A2 COX7A1 CREB3 CREBBP CUL4A CXXC5 CYLD DAD1 DCAF13 DDIT3 DDX18 DDX39A DERL2 DKK3 DNAJB9 DNAJC2 DNAJC3 DSC2 EBNA1BP2 EDF1 EIF1AY EIF1B EIF4EBP1 EPRS1 ERLEC1 FGF12 FILIP1 FKBP2 FKBP5 FTH1 G0S2 GBE1 GEMIN4 GFPT1 GHITM GNL2 GNL3 GOLGA2 GOLGB1 GOLPH3 GOLT1B GOSR2 GSTO1 HADHA HDLBP HERPUD1 HES1 HIPK3 HMOX1 HSP90B1 HSPA5 HSPA9 HSPH1 IER5 ILF2 IMP4 KDELR2 KLF10 KLF9 KLHL24 KLHL31 LDB3 LMO7 LPGAT1 MANF MB MCFD2 ME1 MED10 MED13 MED13L MED8 MOB4 MRPL18 MRPL42 MSRB3 MYH6 MYH7 MYL4 MYL7 NARS1 NCOA4 NDUFB3 NEBL NFE2L2 NFIA NFIB NOAZFP NOP16 NOP58 NPM1 NR3C1 NSRP1 NUCB2 NUCLEOLIN OSBPL2 OSTC PAM PDIA3 PDLIM5 PDXDC1 PGM3 PHIP PKIG PLEKHA5 PLIN2 POLE3 PPCS PPM1A PPP1R12A PRKAB2 PRPF6 PSMA5 PSMC4 PSMD8 PTGDS PTRH2 RAB14 RAB18 RAB1A RABAC1 RBM24 RETREG1 RHOU RPS5 RRBP1 SBDS SCN5A SDF2L1 SEC11C SEC13 SEC22B SEC31A SEC61B SEC61G SEL1L SELENOK SELENOS SEPHS2 SERP1 SET SF3B5 SIKE1 SLC39A7 SLC3A2 SLC8A1 SLN SMARCA5 SMPX SOD2 SPCS2 SPCS3 SPPL2A SPTY2D1 SRA1 SRP54 SRPRA SRPRB SRRM1 SSR2 SSR3 SSR4 STAG2 STRN3 SZRD1 TAF7 TARS1 TCAP TECRL TFG TIMM23 TIMP3 TMBIM6 TMED9 TMEM208 TNNI3 TNNT2 TNPO1 TOX4 TRAM1 TRDN TTN TXNIP UBC UBE3A UGP2 UTP11 WARS1 WNK3 XBP1 XIRP2 YAF2 YY1 ZBTB10 ZNF106 ZNF148 ZNF622 ZNF638 ZNRD2
